Paper: PMC12852940
Source: Rummagene, which extracts columns of genes from supplementary tables. Genes are given as human symbols even where the study used another organism, and not in the table's order.

Column: 41467_2025_67842_MOESM4_ESM.xlsx-Figure2a-gene; 41467_2025_67842_MOESM4_ESM.xlsx-Figure2b-gene
Genes (13): EPHB1 ATM DCC AKT1 APC POLD1 MET FBXW7 EPHB2 CTNNB1 SOX9 TP53 PIK3CA
